Paper: PMC8792056
Gene lists read by software from the paper's tables and supplementary files (Rummagene). Names were converted to human gene symbols, whatever the organism studied; row order is not kept.

Column: 41467_2022_27982_MOESM8_ESM.xlsx-2B-chaperone
Genes (59): HSPA9, BAG1, BAG2, DNAJC7, HSPB7, STUB1, DNAJC8, HSP90AA1, DNAJC25, DNAJC28, DNAJB5, DNAJC18, HSPH1, DNAJC6, DNAJC12, DNAJC5, HSPA14, DNAJB8, BAG3, DNAJC3, DNAJC5B, BAG5, HSPB2, DNAJC27, DNAJC19, BAG4, BTF3, NACA2, HSF1, DNAJC14, DNAJC4, HSPA6, DNAJB1, HSPA1A, HSPA4, NACA, HSPA2, DNAJC17, HIP1, DNAJC24, DNAJA2, DNAJC11, DNAJC30, BAG6, DNAJB14, DNAJB4, DNAJC1, DNAJC22, HSPA4L, HSPBP1, DNAJA1, DNAJA4, DNAJC15, DNAJB11, HSP90B1, DNAJC10, DNAJC16, DNAJB9, DNAJA3

Column: 41467_2022_27982_MOESM8_ESM.xlsx-3A-chaperone
Genes (59): HSF1, DNAJC10, HSPA9, DNAJC4, NACA2, DNAJB9, DNAJC1, BAG4, DNAJA2, DNAJC5B, DNAJB1, HSPBP1, DNAJC3, HSPB2, BAG1, HSP90AB1, DNAJB4, DNAJC18, HSP90AA1, HSPA4, BAG2, STUB1, DNAJC11, DNAJA1, DNAJC8, DNAJC5, BAG6, HSPA14, DNAJC30, DNAJC6, NACA, DNAJC24, DNAJB11, DNAJC17, HSPA4L, DNAJC14, HSPA6, DNAJB5, DNAJC25, DNAJB14, HSP90B1, HSPB7, DNAJC15, HSPA2, DNAJC28, DNAJC19, DNAJC16, DNAJC27, DNAJA4, DNAJC7, DNAJC12, BAG5, DNAJB8, DNAJC22, DNAJA3, HIP1, BAG3, BTF3, HSPA1A

Column: 41467_2022_27982_MOESM8_ESM.xlsx-S5G-Unnamed_0; 41467_2022_27982_MOESM8_ESM.xlsx-S5G-Unnamed_8
Genes (5): DNAJC30, DNAJC5, HSF1, DNAJC5B, BAG3

Column: 41467_2022_27982_MOESM8_ESM.xlsx-S5H-Unnamed_0; 41467_2022_27982_MOESM8_ESM.xlsx-S5H-Unnamed_9
Genes (7): DNAJC5B, HSF1, BAG3, HSP90AA1, DNAJB5, DNAJC30, DNAJC5

Column: 41467_2022_27982_MOESM8_ESM.xlsx-S9L-Unnamed_1; 41467_2022_27982_MOESM8_ESM.xlsx-S9L-Unnamed_11
Genes (7): DNAJC5B, DNAJB8, DNAJC7, DNAJB11, HSPA9, DNAJB2, NACA2
